Paper: PMC6426654
Gene lists read by software from the paper's tables and supplementary files (Rummagene). Names were converted to human gene symbols, whatever the organism studied; row order is not kept.

Column: mmc6.xlsx-qPCR_array_for_mTOR_pathway-Table_S6
Caption: RNA was extracted and reverse-transcribed. Changes in gene expression were quantified by real-time qPCR (**Table S6**)  Table S6. Quantitative Real-Time Expression Profiling for the mTOR Signaling Pathway SAB Target List H96 from Bio-Rad and Sequences of qPCR Primers, Related to Figure 6
Genes (89): IGFBP3 PRKAA2 RRAGC CAB39L SGK1 PIK3CB IKBKB PIK3CG AKT1 TSC2 GUSB IGF1 RRAGA ULK2 INS PTEN GSK3B FKBP1A B2M MAPK3 TELO2 AKT2 STRADB PLD2 AKT3 ACTB MTOR VEGFA PTPA PIK3CD ULK1 HIF1A STK11 PLD1 VEGFB RPS6KB2 RPS6KB1 EIF4EBP2 RPTOR RICTOR DEPTOR PRKAG3 PRKAG1 PRKCE PRKCB RPS6KA2 FKBP8 TP53 CDC42 MAPK1 MAPKAP1 AKT1S1 HSPA4 EIF4E PRKCA DDIT4 HPRT1 RRAGD EIF4EBP1 PIK3C3 EIF4B RPLP0 PRKCG GAPDH CAB39 DDIT4L IRS1 YWHAQ HRAS PRKAB1 PPP2CA VEGFC RRAGB CHUK TSC1 PRKAG2 RHEB RPS6KA1 TBP MYO1C PRKAB2 RPS6 RPS6KA5 INSR MLST8 PIK3CA PDPK1 ILK RHOA
